Source: Rummagene, which extracts columns of genes from supplementary tables. Genes are given as human symbols even where the study used another organism, and not in the table's order.

Genes (5): REEP3, IL15, TIMMDC1, ARHGAP31, JMJD1C
Column: v1.xml-Table_1-Unnamed_1; v1.xml-Table_2-Unnamed_1

Paper: PMC3366043
